Source: Rummagene, which extracts columns of genes from supplementary tables. Genes are given as human symbols even where the study used another organism, and not in the table's order.

Genes (14): ADGRL3, APC, ARID1A, BLM, CSMD3, DCC, ESR1, KMT2C, MAP2K4, PTPRT, SYNE1, TCF7L2, TP53, TSHR
Column: 12967_2022_3444_MOESM5_ESM.docx-0-Rectum_tumor
Caption: corresponding TDLNs as summarized in Table 1. For 3 CRC cases (C126, C149 and C1**5**)  Additional file 5: Table S1. Genomic Characteristics of tumor cells of C215

Genes (14): ARID1A, CDH2, CREBBP, CSMD3, CYLD, DCC, ESR1, FBXW7, FGFR2, KIT, KMT2C, SYNE1, TCF7L2, TP53
Column: 12967_2022_3444_MOESM5_ESM.docx-0-Sigmoid_colon_tumor
Caption: corresponding TDLNs as summarized in Table 1. For 3 CRC cases (C126, C149 and C1**5**)  Additional file 5: Table S1. Genomic Characteristics of tumor cells of C215

Paper: PMC9125345
